Source: Rummagene, which extracts columns of genes from supplementary tables. Genes are given as human symbols even where the study used another organism, and not in the table's order.

Genes (67): CYP2R1, AKR1B1, CYP1B1, CYP46A1, CYP2C9, CYP2C18, CYP4F3, CYP26C1, AKR1C1, AKR7A2, CYP26A1, FMO3, CYP11B1, CYP4A11, CYP2S1, CYP3A5, AKR1B10, AKR1C3, AKR1C4, CYP2U1, CYP7B1, CYP1A2, CYP2J2, CYP7A1, CYP2W1, CYP3A7, MAOA, NQO1, AKR1C2, CYP27B1, AKR1D1, FMO5, CYP4F8, CYP4F2, CYP2F1, FMO4, CYP11A1, CYP26B1, CYP4B1, FMO1, CYP2C8, CYP51A1, CYP11B2, CYP17A1, AKR7A3, FMO2, CYP3A43, CYP2D6, CYP39A1, CYP8B1, AKR1A1, CYP1A1, CYP2A6, CYP2A13, TBXAS1, CYP3A4, CYP27A1, CYP21A2, AOX1, PTGIS, CYP24A1, CYP2C19, CYP2B6, CYP4F11, CYP2E1, MAOB, CYP4F12
Column: tx500444e_si_002.xls-Metabolic_data_AllComp_Table-Enzyme
Caption: tx500444e_si_002.xls

Paper: PMC4303333
